Source: Rummagene, which extracts columns of genes from supplementary tables. Genes are given as human symbols even where the study used another organism, and not in the table's order.

Genes (33): FAU, RACK1, RPS10, RPS11, RPS12, RPS13, RPS14, RPS15, RPS15A, RPS16, RPS17, RPS18, RPS19, RPS2, RPS20, RPS21, RPS23, RPS24, RPS25, RPS26, RPS27, RPS27A, RPS28, RPS29, RPS3, RPS3A, RPS4X, RPS5, RPS6, RPS7, RPS8, RPS9, RPSA
Column: 41467_2026_75282_MOESM1_ESM.pdf-2-Unified

Genes (35): RPL10, RPL10A, RPL11, RPL12, RPL13, RPL13A, RPL14, RPL15, RPL17, RPL18, RPL18A, RPL19, RPL21, RPL22, RPL23, RPL23A, RPL24, RPL26, RPL27, RPL27A, RPL28, RPL29, RPL3, RPL30, RPL31, RPL32, RPL35, RPL4, RPL5, RPL6, RPL7, RPL7A, RPL8, RPL9, RPLP0
Column: 41467_2026_75282_MOESM1_ESM.pdf-3-Unified

Genes (8): RPL34, RPL36, RPL36A, RPL37, RPL37A, RPL38, RPL39, RPL41
Column: 41467_2026_75282_MOESM1_ESM.pdf-4-eL33

Genes (32): FAU, RPS10, RPS11, RPS12, RPS13, RPS14, RPS15, RPS15A, RPS16, RPS17, RPS18, RPS19, RPS2, RPS20, RPS21, RPS23, RPS24, RPS25, RPS26, RPS27, RPS27A, RPS28, RPS29, RPS3, RPS3A, RPS4X, RPS5, RPS6, RPS7, RPS8, RPS9, RPSA
Column: 41467_2026_75282_MOESM1_ESM.pdf-5-Unified

Genes (44): RPL10, RPL10A, RPL11, RPL12, RPL13, RPL13A, RPL14, RPL15, RPL17, RPL18, RPL18A, RPL19, RPL21, RPL22, RPL23, RPL23A, RPL24, RPL26, RPL27, RPL27A, RPL28, RPL29, RPL3, RPL30, RPL31, RPL32, RPL34, RPL35, RPL35A, RPL36, RPL36A, RPL37, RPL37A, RPL38, RPL39, RPL4, RPL41, RPL5, RPL6, RPL7, RPL7A, RPL8, RPL9, RPLP0
Column: 41467_2026_75282_MOESM1_ESM.pdf-6-Unified

Paper: PMC13542104
